Paper: PMC9630075
Gene lists read by software from the paper's tables and supplementary files (Rummagene). Names were converted to human gene symbols, whatever the organism studied; row order is not kept.

Column: 10668_2022_2727_MOESM1_ESM.docx-0-Actual_Values; 10668_2022_2727_MOESM1_ESM.docx-1-Normalised_Values
Caption: Supplementary file 1 (DOCX 32 kb)
Genes (7): ACKR2 CENPX DIO2 DIO3 MAB21L3 UBA7 USE1
